Paper: PMC5981858
Source: Rummagene, which extracts columns of genes from supplementary tables. Genes are given as human symbols even where the study used another organism, and not in the table's order.

Column: sensors-18-01322.nxml--Feature_No
Caption: are considering those computed physiological attributes as features to be fed to the classifier. **Table 2**  List of used featuresF1F2F3F4F5F6F7F8F9F10F11F12
Genes (10): ATP5PF F10 F11 F12 F2 F3 F5 F7 F8 F9
